Paper: PMC11794167
Source: Rummagene, which extracts columns of genes from supplementary tables. Genes are given as human symbols even where the study used another organism, and not in the table's order.

Column: mmc1.xls-Table_S1-Unnamed_43
Genes (199): ERO1A, SDC2, CAPRIN1, RCN1, SGSH, ITGA3, TGOLN2, SERINC5, SERINC1, DNAJC10, CD151, ASAH1, ITGB5, CTSA, RHBDF1, ANO6, PSMA6, PSAP, MDH2, LMNA, ITIH4, NCSTN, GANAB, GPRC5C, CD63, P4HA2, TSPAN3, ITGB1, PTPRA, FKBP10, ARSA, PLBD2, SLC39A14, SUMF2, PSMB1, SLC39A10, GNS, NPTN, AGA, SDF4, RALA, LGALS3BP, NUMA1, MIA3, HYOU1, SLC30A1, PSMA5, SLC1A4, PLOD3, PRCP, ERAP1, FKBP7, ARSB, TGFBR2, GUSB, POFUT2, PSMA1, P3H1, FZD2, EPHB4, TMEM106B, ABCC1, MINPP1, FKBP9, TTYH3, SLC7A1, ATP1B1, MAN2B1, SLC39A6, SLC5A6, TSPAN14, CTSZ, PLOD2, EPHA2, LMNB2, TWSG1, METAP2, HPX, TIMP1, LRPAP1, RAB5A, CTNNB1, CD47, GPRC5A, KTN1, UGGT1, MPZL1, PRKCSH, SLC31A1, ADAM10, IL1RAP, POFUT1, ATP1B3, TSPAN6, PLOD1, SYT1, ITGA6, GM2A, KRAS, ASPH, PTTG1IP, NPC2, IGSF8, HRAS, GLB1, PPIB, BST2, MESD, CD9, SLC7A11, DNAJB11, HEXB, B3GLCT, CDC50A, SLC7A2, PTPRG, CALR, SLC38A2, PTPRJ, PLXND1, M6PR, PTPRF, ADAM9, SLC44A2, SERINC3, APP, ITGAV, KRT18, RAB1A, POGLUT3, PTK7, SLC2A1, CNPY3, NAGA, P4HA1, ITM2C, BSG, CDC42, SLC3A2, RPN2, CNNM3, SLC6A8, ATP5F1A, IGF1R, RELL1, SLC29A1, SLC26A2, ITM2B, SLC5A3, PSMA7, SERPINH1, SPTBN1, CDCP1, CD276, DNASE2, CRELD2, GYG1, SLC6A6, CTSD, RHOG, NPC1, EFNB1, PTPRK, SLC1A5, SLC4A7, HEG1, RHOB, SLC4A2, TSPAN4, H6PD, CTSC, GPR107, HEXA, ATP5F1B, AXL, CLDND1, ECE1, RHOA, SLC20A2, SDC4, DNM1L, ADAM17, HSP90B1, RAC1, TSPAN9, GGH, SLC38A1, PLXNB2, TOR1AIP1, SDC1, CD59, RSPRY1, LMNB1, PROCR, SYPL1, DNASE1L1, CRTAP, CALU, JCHAIN

Column: mmc1.xls-Table_S5-Unnamed_3
Genes (813): ABCB1, AKR1A1, PZP, ACAA2, PAICS, WARS1, F9, S100A8, MVP, SERPINB1, CFHR2, SLC7A5, ENO1, AAMDC, PLP2, AQP1, CPNE1, KPNB1, ROR2, ASS1, CPN1, ACTG1, GNA13, MBL2, LAMB1, ECM1, ANXA7, TUBB8, EEF1A2, COL18A1, HLA-DRA, FABP5, MARCKS, EEF2, RPL13, CNP, RNH1, EPCAM, TFPI, HSPE1, PGLS, MYO1B, PROCR, RPLP1, A1BG, GSR, CALB2, CAP1, C6, ATP6V1E1, FGA, EFHD2, MLST8, RPS14, AHNAK, FLOT1, CPM, SERPINA3, ITGB6, FETUB, STXBP1, SOD2, GNAI3, AMBP, ALDH2, HLA-A, CIT, DSC3, PVR, GRHPR, PLSCR4, TPM1, RBP4, ITGA3, SCARB1, NPR1, GPC4, ARPC1A, RAB35, KLHDC7A, LUM, PGLYRP1, PHGDH, F12, PLCB3, APOA4, TAGLN2, VWF, TTN, IGFBP5, ITGAV, VAT1, FCN1, PIKFYVE, GLO1, EPRS1, RDX, ACTB, TXNRD1, MYO1C, GANAB, C2, LPP, CFL1, A2M, COLEC12, C4BPB, TF, RHOC, EMB, HBB, LSR, ALDOC, COPA, GNAI2, S100A4, TPBG, COMT, MTAP, CCT3, HABP2, PIGR, SLC8A1, ATP2B4, RPS3, LCP1, EFEMP1, AHSG, FRK, RNASE4, DCD, CD44, ERBB2, CORO1B, VNN1, SERPINB9, UBE2V2, AKR1B1, ALDH3B1, LDHA, RPL5, PACSIN2, GGT5, MDH1, SERPING1, LGALS1, GNG5, F13B, HSP90AA1, ITIH1, F10, SERPINH1, S100A6, PRDX2, DCHS1, CLTC, GPI, APOA1, ARPC4, GAPDH, F11, SH3GLB2, APOC3, OTUB1, UQCRC1, AIF1L, CD59, BLVRA, C1QA, HGFAC, TUBB4B, PHB1, AKR7A2, CFH, CXCL12, NRAS, CUTA, ALOX15, RPL14, TBCA, TTR, ATIC, MST1, VCAM1, PKM, VPS28, CTNND1, C1RL, IQGAP1, GDI2, ZFYVE21, RPS8, PRKCI, AQP5, HLA-C, MYDGF, ATP9A, CD14, CD55, TMSB10, EFNB1, ADAM10, RPS19, STX11, HSPA5, APOA2, MAT2B, QPRT, DYNC1H1, MDN1, BIVM, PPP2R1A, P4HB, PSMD6, SCRN1, SERPINC1, PSAT1, LIN7C, ALDH1A2, FLRT2, ANXA11, EPS8L1, BLVRB, LYZ, HSPA4, SH3BGRL, CLIC3, PSMA6, PDCD10, RP2, ABI1, YWHAQ, GSTM2, EEF1D, APCS, PSMA7, H3-7, PDCD6IP, MPO, ALDH9A1, CFB, HEBP1, TMSB4X, PRKAR2B, PATJ, RAN, SLC3A2, RPS6, ACTR3, COTL1, ACTR2, LRRC57, YWHAZ, TKFC, PARD6B, NPEPPS, HRG, VWA5A, UBE2M, EPB42, SNRPE, YWHAE, RPS17, HRAS, RPS23, CAVIN1, CFHR5, RPS2, HSP90B1, IFT81, IGFBP2, EVPL, PRDX6, GNB2, GPRC5B, FGB, FSCN1, ITLN1, CA1, BAIAP2, MSN, SMPDL3B, VASP, CKAP4, H2BC14, S100A13, ADH5, HLA-E, TSTD1, PNP, CLIC2, ELANE, FHL1, MIF, DEPTOR, HSPB1, HSPD1, ATP6V1B2, S100A11, CTSZ, DDAH2, ICAM1, CAPN2, ACTN4, ALDH1A1, KRT18, BCHE, TPP2, QDPR, C4BPA, VIM, IDH2, RUVBL1, C7, LPA, SLC34A2, IFT54, HTRA1, CDH1, ANPEP, FLOT2, DBH, CFHR1, CALR, TFRC, TKT, CST3, UACA, C8G, TPPP3, EGFR, TMOD1, APRT, SH3BGRL3, FKBP1A, NDRG1, SERPINA1, RPS25, RPL27A, CLTA, ALDOA, CMPK1, SLK, GSTP1, TUBA1C, APOD, RPL7A, UCHL1, F11R, S100A9, IGL, MYO6, PLXNB2, GPX4, PTPRF, EHD2, KRT6B, ATRN, CMA1, CPPED1, YWHAG, DPP4, RAB34, PGK1, RPL7, SND1, STOM, ANXA5, CDC42, PRG4, CTSG, CFI, PFKP, GNG10, HEG1, SOD1, CPNE3, CRB2, APOL1, PGM1, PPIA, HBA1, ATP5ME, RPL22, HAMP, PDXK, ORM2, PTPRC, ARPC2, LSAMP, IFT57, CAPZA2, UPK3B, MGP, GNAI1, DPYSL3, ORM1, EPHB2, RPL29, SUSD5, KNG1, FBLN1, HSPA12A, TXN, TUBB, ITGAM, PSME2, CYBB, MISP, RPS4X, MCAM, CCT5, UGDH, GLUL, STUB1, CRYZ, PLA2G2A, MYO1D, CD5L, STX4, HADHA, H3-3A, NIT2, CD99, IFT46, PTPRJ, GLOD4, ATP5F1A, SLPI, NT5E, HSPA9, PDIA4, PPBP, H1-5, RPL8, VCL, SAA4, PLCB1, LDHB, KIF23, LRG1, THY1, IGFALS, AHCY, RPL11, CUL3, PROM1, IFT22, COX5A, VTN, CTNNB1, C1S, TALDO1, C1QC, CFHR3, ANXA8L1, PRKAR1A, LGALS3BP, SFN, MFGE8, JUP, PTK7, STK24, CEP41, GLRX, IFT140, CORO1A, ATP11A, ANXA3, CPN2, GNB1, PLCD1, PGLYRP2, UQCRC2, CD200, STXBP2, NIBAN2, LRP1, CAT, LTA4H, DNPH1, CNDP1, CAVIN2, PARK7, VCAN, PDIA3, FLNB, PROS1, AFM, FLNA, ACTN1, CD9, COL6A1, ELF3, PSMA5, RPS7, RPS11, ACAP1, ARPC3, COX6B1, GSTO1, ANXA6, EHD4, SNAP23, RBP1, TUFM, PCMT1, GSN, RAB7A, FCN3, S100A10, CRIP1, PLG, CLU, HSPA2, CD109, ITGB1, DMTN, MYL6, RAB13, ITIH4, FOLR1, COMP, SPTB, TYMP, PDIA6, MAPK3, MSLN, PACSIN3, EHD1, PEBP1, FCN2, PHPT1, NAPA, EIF4A1, ATP2B1, NHERF1, RHOB, UPK1B, ANXA4, CDON, RPL32, GLIPR2, CLIC1, CARHSP1, APOH, PRDX1, DDAH1, ARPC5, CAPZB, FGG, CBR3, HPX, KRAS, IFT74, SLC4A1, MYOF, NUTF2, CTNNA1, IFT20, SLC44A2, CAPN1, PLCD3, APOC1, RHOA, PGD, PAFAH1B3, FCGBP, MDH2, GNG12, RHOG, HPR, PALS1, CCT8, MFAP5, GNAS, RRAS, HP, RETN, PSMA1, ADIRF, RPSA, UBA1, CAND1, RAB10, CA2, NSD1, LRTM3, NOTCH2, RECK, PRDX5, APOB, IFT27, PATL1, SELENBP1, EPS8, TXNL1, CCT4, LASP1, LAP3, KIF3B, SAA2, RBX1, SRI, CAPZA1, CFL2, CHMP2B, MYH14, MYH9, ATP2B2, TGM2, PODXL, APOC2, C8B, H4C1, FBXO2, RPL34, CBR1, ALDH1A3, CCT2, C8A, GBP1, CLIC4, LXN, MEAK7, GART, ITGB2, PPP1R18, CROCC, ARHGAP17, SAA1, ANK1, CD163, C1QB, CCT6A, MELTF, PCBP1, PSMA3, PLXNB1, HSPA8, PLEC, MYH10, TPI1, VSIR, SOD3, F3, MUC1, FTL, DSTN, F2, CFP, APPL1, AK2, ATP5F1B, APEH, ANO6, EPB41, C5, GPX3, CCT7, WDR1, COL6A3, NPTN, CRIP2, BASP1, SLC2A1, CP, BRK1, UBE2V1, LTF, ANXA1, DYNC1I2, RPS21, BDH2, SPTA1, TPM3, LIMA1, PPL, CNDP2, VTCN1, RAC1, ADH1B, YWHAH, ECH1, LTBP2, PDGFRB, C3, JCHAIN, BCAM, PRTN3, RPL12, TLN1, AZGP1, ADD1, RFTN1, GPRC5A, RAP1B, GNAQ, ITGA2, APOM, CRP, GC, VCP, DBNL, GIPC1, BSG, HLA-B, GAS1, ARHGAP44, HSPG2, COBLL1, ARPC1B, IGLL1, TXNDC17, TPM4, NHERF2, BST1, STXBP6, IFT52, DPYSL2, PTGFRN, B2M, CXADR, CAVIN3, MASP1, GPLD1, PITPNA, DPYS, YWHAB, C1R, DPYD, RPS16, EPS8L2, GNG7, LRRN4, THBD, CORO1C, CACNA2D1, MASP2, WDR54, G6PD, MYRF, SERPINB6, PROSER2, RPL15, APPL2, RPL30, PPP1CB, PLS1, PFN1, EZR, CLIC5, SERPINA6, C4B, C9, PRKAR2A, C4A, RACK1, F13A1, CYBRD1, KLKB1, FCER1G, APOE, ITGB3, HBD, MYO1G, SMPD3, AK1, PRSS8, EFNB3, PPA1, RPS20, ABHD14B, HADHB, PLXNA1, MUC16, ITIH2, RPS3A, GNB4, AOX1, HINT1, ESD, RPS18, CALD1, PON1, H3C15, AZU1, IDH1, AGT, CAPNS1, TPP1, HSP90AB1, PDLIM1, GGCT, FLNC, CAPS, ATP6V1A, CRACDL, UGP2, SNX6, CAPG, ATP1A1, FN1, LGALS3, CSRP1, PITPNB, NUDT5, PLS3, RACGAP1, TGM1, SERPINF1, ADD2, CDCP1
